Paper: PMC8107219
Gene lists read by software from the paper's tables and supplementary files (Rummagene). Names were converted to human gene symbols, whatever the organism studied; row order is not kept.

Column: Table_1.XLS-g2_VS_g1_p005_fc1_5_txt-Gene_Symbol
Caption: increased in the MI+LLVNS group, compared with MI group. The results are shown in **Supplemental Table 1**  Click here for additional data file
Genes (141): CLIC2, SGK1, FAP, ADAMTS1, HSPG2, TPM4, ELMOD2, BCKDK, COMMD6, MPV17, FOXR1, YLPM1, CCP110, COLQ, CEBPG, ADM, GRB10, TTF1, IRX5, KPNA2, NET1, PARP14, CSRNP2, SAMD9L, RNASE8, TAPT1, DDIT4, BIRC3, GXYLT2, XAF1, MRC1, TRIB1, MLIP, PIP5K1B, FGF7, SPP1, AHCYL2, DNAH17, ASB11, ARHGAP25, LYN, WBP4, NFKBIA, MNDA, AP2B1, CTSC, LITAF, SLC25A25, CTSS, GRN, ERRFI1, STAT3, GSTA4, F5, DUSP23, NABP1, HIRA, ETNPPL, MOCS1, ZNF268, PER1, DNAJB4, TMEM150A, SRPK1, LCP1, FBXO6, TMEM176B, TNFRSF1A, DRC1, BPI, UHMK1, FCGR3A, CDR2, NSUN5, TRIM21, FUT8, AP1AR, CCND1, DUSP1, BCLAF1, CSF1R, RABGAP1L, MX2, DERA, DTX3L, SKAP2, HERC6, CAP1, ALKBH4, CCL23, CHAC1, UGT8, DUSP6, ZFP91, TRAPPC11, SRPX2, SBSPON, DDIT3, PLAUR, COL14A1, HOXB7, POPDC3, ICA1L, OAS2, CHSY1, DDX60, HBEGF, BHLHE40, PTP4A1, TMEM256, HCLS1, SLC43A1, FBN1, HBE1, FCGR1A, TNXB, ATF3, MED26, LARP7, RCBTB1, MINDY4, MAP1A, CREB5, CPNE8, ARRDC3, ABLIM1, ARL9, APCDD1, B4GALT7, CD48, COA6, NVL, NMRK1, MOB1A, CD163, FEM1B, COL4A1, SAMHD1, CORO1A, TTC23, ASRGL1
